Paper: PMC6750754
Source: Rummagene, which extracts columns of genes from supplementary tables. Genes are given as human symbols even where the study used another organism, and not in the table's order.

Column: v1.xml-Table_2-Inflammatory_Marker
Genes (9): CCL17, CCL2, CRP, IL10, IL2, IL4, IL5, IL6, VEGFD

Column: v1.xml-Table_3-Biomarker
Genes (7): CCL2, CRP, IL10, IL2, IL4, IL5, IL6
